Paper: PMC9630583
Gene lists read by software from the paper's tables and supplementary files (Rummagene). Names were converted to human gene symbols, whatever the organism studied; row order is not kept.

Column: Table_4.xls-uniCox-Table_S4_Prognostic_analysis_of_cuproptosis-related_genes_in_BRCA_training_cohort
Caption: in overall survival between patients with high or low expression of the CRGs ( **Table S4**)  Click here for additional data file
Genes (12): ATP7A ATP7B DBT DLAT DLD FDX1 GCSH LIAS LIPT1 PDHA1 PDHB SLC31A1

Column: Table_5.xls-interGeneExp-id
Caption: the “limma” package further to explore the different biological behaviors of each cluster ( **Table S5**)  Click here for additional data file
Genes (962): ABHD2 ABRACL ACADSB ACKR1 ACSL1 ACTA2 ACTB ACTG2 ACTL6A ACTL8 ACTN4 ACTR2 ADAM15 ADAMTS15 ADGRG1 ADRM1 AEBP1 AFF3 AGR2 AGR3 AGTR1 AHCY AHNAK AHSA1 AIF1L AKR7A2 AKR7A3 ALDH18A1 ALOX15B ALYREF AMD1 AMFR AMIGO2 ANKRD30A ANLN ANO1 ANP32B ANP32E ANXA1 ANXA2 ANXA5 ANXA6 ANXA9 AP1S1 AP2B1 AP2M1 APH1A APP AQP1 AQP3 AQP5 ARCN1 AREG ARF1 ARF4 ARF5 ARPC1A ARPC1B ASAH1 ASB13 ASPN ASS1 ATF4 ATL2 ATP1A1 ATP1B3 ATP6AP1 ATP6V1F AURKA B2M BCAM BCAP31 BCL2 BCL2A1 BEX1 BHLHE40 BIRC5 BLVRA BMPR1B BTF3 BTG2 BTG3 BYSL C12orf57 C19orf33 C1QA C1QB C1QBP C1QC C1S C1orf198 C6orf62 CA12 CACNG4 CALB2 CALML5 CALR CALU CAMK2N1 CANX CAP1 CAPN8 CASP14 CBX1 CBX3 CCDC167 CCL18 CCL5 CCNA2 CCNB1 CCNB2 CCND1 CCNE1 CCNG2 CCNI CCT2 CCT3 CCT4 CCT5 CCT6A CCT7 CCT8 CD151 CD24 CD46 CD63 CD82 CDC123 CDC20 CDC25B CDC42EP1 CDCA8 CDH3 CDK1 CDK16 CDK2AP1 CDKN1B CDKN2A CEBPB CELSR1 CELSR2 CENPF CENPW CEP55 CERS2 CERS4 CFD CFL1 CHAD CHCHD2 CHI3L1 CHI3L2 CHMP2A CHMP4B CIB1 CILP CIRBP CKAP4 CKS1B CKS2 CLCA2 CLDN1 CLDN4 CLIC4 CLIC6 CLSTN2 CLTA CMAS CMPK1 CNBP CNN3 COL10A1 COL12A1 COL14A1 COL1A1 COL1A2 COL3A1 COL5A1 COL5A2 COL6A1 COL6A2 COL6A3 COLGALT1 COMP COPA COPG1 COTL1 COX5A COX5B COX6B1 COX6C COX7C COXFA4L3 CP CPB1 CPE CRABP1 CREB3L4 CRIP2 CRISP3 CRYAB CSDE1 CSE1L CST3 CST9 CSTA CSTB CTDSP1 CTSB CTSC CTSF CTSL CTSS CTSZ CXCL10 CXCL11 CXCL14 CXCL16 CXCL17 CXCL9 CXCR4 CXXC5 CYB5R1 CYBRD1 CYC1 CYCS CYP1B1 CYP2B6 CYP4X1 DAP DAZAP2 DBI DCN DCPH1 DDAH2 DDIT4 DDOST DDX17 DDX21 DEFB1 DEGS1 DEGS2 DEK DHCR7 DHTKD1 DLK1 DNAJA1 DNAJC1 DNAJC12 DNALI1 DPM1 DPP7 DPT DSC2 DUSP1 DUSP4 EBP ECE1 ECM1 EEF1A2 EEF2 EEIG1 EFHD1 EGR1 EHD2 EHF EI24 EID1 EIF1 EIF2S2 EIF2S3 EIF3B EIF3E EIF3I EIF3K EIF4B EIF4EBP1 EIF4G1 EIF4G2 EIF5A EIF6 ELAPOR1 ELF5 ELOVL2 ELOVL5 ELP2 EN1 ENO1 EPCAM EPHB3 ERBB2 ERBB3 ESR1 ESRP1 EVA1B EVL EZR F11R FABP4 FABP5 FABP7 FADS2 FAM171A1 FBL FBLN1 FBP1 FCER1G FCGRT FDCSP FDPS FEN1 FGD3 FGF10 FH FKBP10 FKBP1A FLNA FLNB FLOT1 FOS FOSB FOXA1 FOXC1 FOXM1 FSCN1 FXYD5 G6PD GABRP GADD45B GALNT6 GAMT GANAB GAPDH GATA3 GBP1 GDI2 GFRA1 GGCT GGH GHITM GJA1 GLIPR2 GLO1 GLUD1 GLUL GLYATL2 GNAS GNG5 GP2 GPI GPNMB GPRC5A GPX4 GRB7 GREB1 GSTM3 GSTP1 GTF3C6 GTPBP4 HAPLN3 HCFC1R1 HDGF HEBP1 HEXIM1 HID1 HIF1A HILPDA HLA-A HLA-B HLA-DRA HLA-F HMGA1 HMGB2 HMGB3 HMGN3 HNRNPA2B1 HNRNPAB HPN HSD17B10 HSP90AA1 HSP90AB1 HSP90B1 HSPA5 HSPA9 HSPB1 HSPD1 HSPE1 HTATSF1 HTRA1 HTRA3 HYOU1 ICAM1 IDH2 IDI1 IDO1 IER2 IER3 IFI44 IFITM2 IFNGR1 IGBP1 IGF1R IGFBP2 IGFBP4 IGFBP7 IL32 IL6ST ILF2 IMPA2 IMPDH2 IRAK1 IRX5 ISLR ITGB5 ITM2B ITM2C JUN JUNB JUND KCNE4 KCNJ3 KCNK5 KCNN4 KCTD3 KDELR2 KIAA0040 KIF12 KIF2C KIFC1 KLF2 KLF5 KLHDC3 KLHDC7B KLK5 KLK6 KLK7 KPNA2 KRT16 KRT18 KRT19 KRT23 KRT5 KRT6A KRT6B KRT7 KRT8 KRT81 LAD1 LAMB2 LAMP2 LAPTM4B LBP LCN2 LCP1 LDHA LDHB LFNG LGMN LMNB1 LMO4 LOXL1 LRG1 LRIG1 LRP2 LRRC15 LRRC59 LSM2 LSR LTBP2 LUM LURAP1L LY6D LY6E LYZ MAGED1 MAGED2 MAL2 MAPKAPK2 MAPRE1 MAPT MARCKSL1 MCCC2 MCM2 MCM3 MCM4 MCM6 MCM7 MDFI MDH1 MDH2 MDK MEA1 MELK MEX3A MFAP4 MGST1 MIEN1 MISP MKNK2 MLF2 MLPH MMP1 MMP11 MMP12 MMP2 MMP7 MPZL1 MRFAP1 MRFAP1L1 MRPL14 MRPL15 MRPL3 MRPL37 MRPL47 MRPL51 MRPL9 MRPS30 MRPS35 MS4A7 MSLN MSN MTCH1 MTCH2 MTDH MTHFD2 MTPN MUC1 MVP MX1 MXRA5 MXRA8 MYADM MYB MYBL2 MYC MYL12A MYL6 MYL9 MYOF MZT2B NAA50 NAT1 NBL1 NCAPD2 NDRG1 NDUFA1 NDUFA2 NDUFB9 NENF NFIL3 NHERF1 NHERF2 NINJ1 NKAIN1 NME3 NOLC1 NONO NOP10 NOP58 NPDC1 NPM1 NPM3 NPNT NPY1R NT5DC2 NTN4 NUCLEOLIN NUMA1 NUSAP1 NUTF2 OAT ODC1 OGN ORM1 P4HB PABPC1 PABPC4 PADI2 PAICS PAK1IP1 PAPSS1 PARD6B PBXIP1 PCNA PCOLCE PDAP1 PDCD4 PDCD5 PDGFRB PDHA1 PDIA3 PDIA4 PDIA6 PDK4 PDZK1 PDZK1IP1 PERP PFDN2 PFDN5 PFKP PFN1 PFN2 PGD PGK1 PGM1 PGR PGRMC1 PHB1 PHB2 PHGDH PHPT1 PI3 PIGT PKIB PKM PKP1 PLAT PLIN4 PLK2 PLOD1 PLP2 PLTP PLVAP PMP22 PMVK PNPLA2 POLE3 POLR2K POLR2L POMP POP7 POSTN PPA1 PPDPF PPIA PPIB PPIF PPM1G PPP1CB PPP1R14B PPP1R14C PPP1R3C PRDX1 PRDX4 PRDX6 PREX1 PRKDC PRNP PROM1 PRPS2 PRR15 PRSS23 PSAT1 PSMA7 PSMB1 PSMB2 PSMB4 PSMB5 PSMB7 PSMB8 PSMC4 PSMD2 PSMD3 PSMD7 PSMD8 PSME4 PTDSS1 PTGES PTGES3 PTMA PTP4A2 PTPRF PTTG1 PTTG1IP PYCARD PYCR1 PYGB QDPR RAB1A RAB31 RABEP1 RAD21 RAD23B RAI2 RAMP1 RAMP2 RAMP3 RAN RARA RARRES1 RASD2 RBM38 RCC2 RDH10 REEP5 REEP6 RERG RFC2 RGL2 RHOB RHOC RMND1 RNASE1 RNF145 RPL15 RPL29 RPL3 RPL30 RPL34 RPL35A RPL36AL RPL39 RPL39L RPL7 RPL9 RPLP1 RPN1 RPN2 RPS10 RPS12 RPS14 RPS15 RPS19 RPS23 RPS25 RPS27A RPS7 RPS9 RRBP1 RRM2 RRP36 RSU1 S100A1 S100A10 S100A11 S100A13 S100A16 S100A6 S100A7 S100A8 S100A9 SACK1D SAE1 SARAF SAT1 SCCPDH SCNN1A SCPEP1 SCUBE2 SDC1 SDC4 SDCBP SEC14L2 SEC61A1 SEC61B SEC61G SELENBP1 SEMA3C SEMA3F SEPHS1 SERBP1 SERINC1 SERPINA5 SERPINB5 SERPINF1 SERPINH1 SERPINI1 SET SF3B4 SF3B5 SF3B6 SFN SFRP1 SFRP2 SFRP4 SH3BGRL SH3BGRL3 SHISA2 SHMT2 SHROOM1 SIAH2 SIGMAR1 SLC16A6 SLC19A2 SLC1A1 SLC1A5 SLC25A5 SLC27A2 SLC2A1 SLC31A1 SLC34A2 SLC39A6 SLC39A7 SLC3A2 SLC40A1 SLC44A4 SLC52A2 SLC5A6 SLC7A2 SLC7A5 SLC7A8 SLITRK6 SLPI SMCO4 SMG5 SMIM14 SMIM22 SMOC2 SMS SND1 SNRNP70 SNRPB SNRPC SNRPD2 SNRPD3 SNRPE SNRPG SNX3 SOD2 SOX4 SOX9 SPARC SPARCL1 SPDEF SPR SPTSSA SQLE SREBF1 SRGN SRM SRP14 SRPK1 SRRM2 SRSF5 SSH3 SSRP1 ST14 STAC2 STARD10 STARD7 STAT1 STC1 STC2 STIP1 STK38 STMN1 STMN3 STOM STOML2 STRAP STT3A SULF2 SUMO3 SURF4 SUSD3 SYNCRIP SYT13 TAGLN2 TALDO1 TAP1 TBC1D9 TBX3 TCEAL1 TCEAL3 TCEAL4 TES TFDP1 TFF1 TFF3 TFRC TGFB3 THBS1 THBS2 THBS4 THSD4 TIMM23 TIMP1 TIMP2 TK1 TKT TM4SF1 TM9SF2 TMBIM6 TMC4 TMED2 TMEM101 TMEM123 TMEM147 TMEM150C TMEM205 TMEM219 TMSB10 TNFAIP2 TNFRSF21 TNNT1 TOMM40 TOP2A TP53INP1 TPI1 TPRG1 TPSAB1 TPSB2 TPT1 TPX2 TRAM1 TRIM8 TRPS1 TSC22D3 TSPAN1 TSPAN13 TSPAN15 TSPO TSPYL5 TSTD1 TTYH3 TUBA1B TUBA1C TUBB TXN TXNIP TYMS UAP1 UBA1 UBA2 UBE2C UBE2L6 UBE2T UCHL1 UGCG UGDH UQCRFS1 UQCRQ USP1 VAV3 VCP VDAC1 VDAC3 VGLL1 WBP1L WDR45B WFS1 WNK4 WWP1 XPOT XRCC6 YBX1 YBX3 YES1 YPEL3 YWHAE YWHAG YWHAH YWHAQ YWHAZ ZBTB18 ZFP36 ZG16B ZNF146 ZNF385A ZNF552 ZNF703 ZWINT

Column: Table_3.xls-uniCox-Table_S3_Primers_used_in_the_qRT-PCR_analysis
Caption: previously described (40). All primers were synthesized (Sangon Biotech, Shanghai, China) and listed in **Table S3**  Click here for additional data file
Genes (8): CCL5 CD274 MAL2 PGK1 RAD23B SEC14L2 SLC16A6 SLC52A2

Column: Table_8.xls-uniCox-Table_S8_Prognostic_analysis_of_DEGs_among_the_two_CuproptosisClusters
Caption: out 25 DEGs with significant prognostic values (p < 0.001) for further study ( **Table S8**)  Click here for additional data file
Genes (25): ACKR1 BCL2 CCL5 CCNB1 CRISP3 G6PD HSP90AA1 HSPA9 KDELR2 KRT16 MAL2 MTDH PAICS PGK1 PSMB8 PTGES3 RAD23B SEC14L2 SHMT2 SLC16A6 SLC52A2 STIP1 SURF4 TUBA1C VDAC1
